Paper: PMC11830035
Source: Rummagene, which extracts columns of genes from supplementary tables. Genes are given as human symbols even where the study used another organism, and not in the table's order.

Column: 41598_2025_90211_MOESM2_ESM.pdf-0-Gene
Genes (10): AKT1, ALB, PTGS2, HRAS, IGF1, SRC, MAPK3, MMP9, HSP90AA1, CCND1
